Source: Rummagene, which extracts columns of genes from supplementary tables. Genes are given as human symbols even where the study used another organism, and not in the table's order.

Genes (6): IL17A IL5 IL6 IL22 IL6R IL4
Column: 10157_2018_Article_1665.nxml--Target
Caption: Treg cells. All potential therapeutic targets with dedicated biologic drugs are summarized in Table **3**  Proposed T-cell-dependent targets of biological therapeuticsIL-4IL-4R/IL-13RIL-5IL-6IL-6RIL-12, IL-23IL-17AIL-21IL-22TGF-βTGF-βR

Paper: PMC6394565
